Source: Rummagene, which extracts columns of genes from supplementary tables. Genes are given as human symbols even where the study used another organism, and not in the table's order.

Genes (676): PHB2, PTK7, ASS1, PSMD6, RPL5, STOM, NSUN2, TEDC1, PSMB2, RBM14, PACSIN2, GNG5, PPIL1, RPL7A, RPL12, EPRS1, CORO1A, GJA1, PWP2, THRAP3, ARHGDIA, TSPAN6, RAB10, SNRPA1, SEC22B, ANXA7, SLC6A15, RPL8, UCHL5, MLF2, EDIL3, MCM4, ALMS1, KPNB1, NID1, RSL1D1, TRA2A, TTYH3, HTATSF1, MCM7, IGSF3, PRMT5, MCM2, RSU1, GSK3B, F13A1, PPP2CB, ULK3, AHCY, RPL6, CLIC1, PSMD11, STAM, PFKP, PSMA4, MYH14, CDC6, ERH, DHX15, NFRKB, LTBP1, SCYL2, SRSF1, COPE, ITGA2, PCDH7, MCM3, RPLP2, PALS1, SLC38A1, RPS9, CNP, SLC29A1, PSMD14, PATJ, HNRNPA3, WDR1, AKR7A2, EEF2, EIF3D, RPL35A, LMAN2, SERINC1, RAC1, KPNA2, HNRNPM, PSMC1, YWHAZ, RPL3, JAM3, CSDE1, EIF3L, RAD23A, DNM2, CHMP4C, RALB, STX12, AIDA, SCAMP3, STXBP3, PDLIM7, VPS36, CPNE3, DRG1, GSK3A, PLAA, RPL23, PRPF19, HNRNPK, RUVBL1, DCD, RPS7, LDHA, DNAJA2, CLTC, GRWD1, ATP6V1A, NAA15, DYNC1LI1, TLN2, TPP2, HMGCS1, DDX20, TOM1L1, ATP6V0D1, ITGA5, FN1, RAB8A, ACLY, DDX21, PLSCR1, HSPA8, PARVB, YBX1, TXN, RPS13, NOC4L, PSMD2, SRSF6, RHEB, PSMA5, EIF4G2, GART, SLC19A2, KIAA0319L, ALDOA, GANAB, RPL7, CHMP1B, RAB13, ARRDC1, NAPA, ATP2B1, SSRP1, PARVA, PSMC6, FLNA, CALM3, PARP1, TXNL1, BAG5, RPL18, LDHB, EIF4E, PDCD6, HLA-B, CLIC4, ABCE1, PHGDH, IRS4, ACO1, NOTCH2, CD63, CCAR2, DDI2, RPS18, ROBO1, MPZL1, SRSF7, PSMB1, RRAS2, MCM6, PFKM, PTP4A2, PPIA, RAB9A, RPS11, ITGA6, RAB1A, MSN, EFNB1, PPIH, PSMC4, SCARB1, EHD4, CAD, PIP5K1A, GNAI3, SND1, GALK1, NONO, SNAP23, SFPQ, CD81, ANXA11, SLC44A1, PACSIN3, MATR3, EIF3F, DNAJB1, RPS15A, APOC3, GLIPR2, BSG, NUCLEOLIN, AMOTL2, NTPCR, PRKAR2A, SCAMP4, EIF3G, FLVCR1, GEMIN4, MVB12B, CHMP2A, IGF2R, SLC39A10, SAMHD1, DDX5, CBS, DSG2, PIP4K2A, NPM1, UMPS, RPSA, RAB35, RPS25, PRUNE1, DNAJB6, NRP1, TRAFD1, PSMD4, RPL13, VCP, IGSF8, SLC3A2, GIT2, MVB12A, FERMT2, CHMP4B, MAPK3, TCP1, MFGE8, NOP58, KIF23, PRPF4, CSE1L, RAB5C, CKB, PCBP2, PRNP, SF3B1, SLC2A1, CUEDC1, RTCB, RPS5, EIF3A, TSPAN9, AMOT, PSMD13, SNRPE, RPS3A, PTPRF, RBM8A, RRM1, CTPS1, PYGL, PSMB7, ZC3HAV1, MDN1, TRIM28, HTRA1, TSG101, YWHAH, NCAM1, PSMA1, NCR3LG1, NEFM, CCDC138, ITGB1, TTLL12, PSMB3, DDX1, RPS16, IMPDH2, SMC2, PFKL, APOB, TCAF1, NRP2, IST1, RCC1, RAB23, MTA2, HNRNPU, VPS35, HNRNPA0, UGDH, ATXN2, KIRREL1, GOLGA7, EEF1B2, TUBB6, PDCD6IP, DDX17, STUB1, RHOA, TSLIG3A, EFTUD2, RPS4X, ALDH9A1, VPS37B, CC2D1A, RPL10A, DNAJA1, CCT8, MAPRE2, RUVBL2, SUB1, TFG, PEF1, HSP90B1, PSMD12, ATXN2L, NOP2, CAPZA1, PRPF8, PSAT1, UBA1, HYOU1, SRSF4, EIF4A1, SLITRK5, TUBB2B, RPS23, MAP4K4, RPS6, RPL17, VPS37D, CD47, CDK1, CCT3, RPS2, YWHAB, SHMT1, NOP56, RPS27, SLC7A2, PSMD8, GIT1, WDR77, KHDRBS1, DIS3, YKT6, TOM1, ZCCHC3, SNRPD3, ACTR1A, SUPT16H, VARS1, TUBB, ADAM10, PSMC5, PSMB5, SYNGR2, VPS28, PKP2, VCL, ELP1, TLN1, SEPTIN7, ZDHHC5, PSMC3, FASN, TNIP2, TUBB4B, DIP2B, PSMD7, NME1, RAB5B, PAICS, TRA2B, PSMA3, MOXD1, PRDX6, PSMD1, CCT4, BCLAF1, IGF2BP1, HSP90AA1, CD82, RPL28, PA2G4, DYNC1H1, RAB21, ITGA4, SLC39A14, MITD1, ARF4, HNRNPL, SLC1A5, PPP1CA, MAT2A, CEP55, SEPTIN9, TFRC, PSMA7, SLC16A1, HNRNPUL1, PRDX2, RPS17, POLR2B, LSR, NANS, POLR2A, LIMS1, SLC1A3, M6PR, PSMB4, RFC3, HGS, RPL15, EIF4A3, HRAS, ENO1, RPS14, CXADR, DHX9, TPI1, RPL14, CHMP4A, PRPS1, PKM, SLC7A5, NF2, RNF115, ANXA6, XRCC5, FKBP4, STAMBP, YWHAE, SNRPD1, CCT6A, PRDX1, STX4, PLK1, SDCBP, PAK2, RACGAP1, GMPS, PTK2, CPNE8, SUSD5, HSPB1, LARS1, DDX6, STRAP, KIF5B, SRI, VIM, ILK, EEF1G, HSPA5, COL6A1, MCAM, CFL1, PSMA6, TXLNA, NMT1, ADGRL2, GDI2, GNG12, RPL4, ARHGEF6, SLC19A1, PPP1CB, H4C1, HSPA4, WDR6, ANXA5, EZR, DNM1L, CD9, MARCKS, CD99, SNRNP70, MPDZ, ZRANB2, DYNC1I2, VPS37C, NSF, RAP1A, SMPDL3B, ARHGEF7, FUBP3, PPP2R1A, EIF3B, ACSL4, CPNE2, ATP1B3, CD2AP, PGM1, GCN1, RAP1B, CRKL, RANBP1, EIF3H, PTGES3, RHOG, KCTD21, SRSF5, FARSB, ARF5, GLA, F11R, DARS1, EEF1D, IARS1, RBBP4, ATIC, NAP1L1, LRRC57, GNAS, RALA, YARS1, RPS3, MYO1C, RPS19, YWHAG, UPF1, DPYSL2, MCM5, PTGFRN, PABPC4, OCLN, HOOK1, VTA1, ASNS, SCRIB, TNPO1, CHMP1A, CD276, DNAJB2, RARS1, RPL11, GAPDH, RPS20, MYH10, PSMC2, TARDBP, CDKN2A, CCT7, FYN, AP2B1, UBXN1, CAPNS1, COPB2, PCSK1N, SLC7A1, PSMB6, TRIM32, TENM3, RDX, AURKB, TRIM27, YES1, SLC43A1, CHMP5, PRKDC, ITM2B, MARCKSL1, RPL21, MYH9, GNAI2, CLDND1, SRSF2, EPB41L2, CHMP3, SH3GL1, RPL27A, ATP1A1, GOLM1, SORBS3, APOC1, RPL9, XRCC6, STIP1, MTHFD1, RPL27, AMOTL1, RPS24, CD151, VAMP3, PGK1, FTH1, LYN, RAB4A, PXN, ACACA, UBTD1, PTPRS, MOV10, RAB7A, HSP90AB1, COPB1, COPA, MAGED1, SLC38A2, CSNK1E, SRGAP2, SMC4, ARF6, EHD1, RACK1, DHFR, PSMD3, EIF3E, CANX, CTNND1, CD46, PGD, RAP2B, GRB2, CDK9, USP5, DNAJC7, FARSA, CSNK1A1, GNA13, PSMA2, PRMT1, SNRNP200, NCSTN, NTSR1, EIF3I, TAGLN2, CDC42, UBAC1, NSFL1C, RAN, PFN1, RAD23B, NCK1, CCT5, MYL6, DNAJC5, LDLR, BUB3, RPS8, BROX, SERINC3, CHMP2B, FERMT3, EML2, RPL18A, PCBP1, YWHAQ, VPS4A, RAB14, RP2, AARS1, RAP2C, NUF2, CCT2, TUBA4A, APRT, RPA1
Column: LSA-2023-01972_TableS10.xlsx-Results_SET6-Gene_names

Genes (644): TBC1D10B, TUBA4A, RAB5B, COPB1, RPL3, PEF1, OLA1, ADAM10, CANX, TSLIG3A, PFKM, PSMB4, SEPTIN7, LMAN2, AURKB, SLC1A3, TUBB6, MFGE8, SCAMP3, RAB23, RAB21, SRSF7, CD9, SAR1A, ANXA7, SNRPA1, RAD23B, SNRPD3, TUBB4A, SRSF4, IRS4, SFPQ, RSU1, TUBB4B, STX12, DNAJB2, PLAA, ARF4, GNAI2, SYNGR2, CD109, AARS1, TXNL1, BAG5, VPS37C, RDX, YES1, CTNND1, YBX3, SERINC3, EIF4G3, USP5, CD2AP, GOLIM4, IGSF8, ACACA, DDX20, EIF3A, CCT2, IST1, SUPT16H, DDX1, NAA15, LDHB, HRAS, GOLM1, RAB9A, TENM3, MCAM, RPL17, RPL4, RAB13, HNRNPL, UPF1, NOP58, SYNCRIP, PNN, PFN1, EIF3I, HSP90AB1, APRT, YWHAB, PGD, SPATS2, USP25, SNX18, UBA1, POLR2A, PPP2R1A, CD82, POLR2B, SRI, DARS1, TFG, EIF3B, PSMA3, ANXA5, MAPK3, CACYBP, NCAM1, TSPAN9, TRA2B, CEP55, CDC6, DNAJB1, CCT4, ACTR1A, IGSF3, FERMT2, OBSL1, PRKAR2A, PSMC3, EIF4A1, RPL8, FUBP3, RPS18, IGF2BP3, SLC7A5, MYL6, XRCC6, GPX3, YARS1, DCD, EIF4G1, DDI2, RPS10, GANAB, IMPDH2, CCT3, ZC3HAV1, HSP90AA1, PRPF19, CHMP4B, RAD50, RPL18, SNRNP70, KIRREL1, CLTC, SRP14, PSMB7, STIP1, PSMA2, PRDX1, RFC3, ARF6, BROX, MTHFD1, SLC2A1, RPL5, NDRG1, RAD23A, TFRC, NANS, CFL1, SSRP1, HERC3, YTHDF2, NCSTN, EZR, VTA1, CLIC1, CDK9, POLR2C, SEC22B, APOB, MOXD1, IGF2BP1, COPE, PSMD13, ARRDC1, UBA2, RALA, CPNE1, RPL21, VCP, RARS1, TUBB, RBM8A, CCT7, XRCC5, VPS28, CD47, PSMB3, RPS9, M6PR, EIF4A2, TRIM32, RUVBL1, IPO8, PRMT5, PSMC4, RHOG, RUVBL2, ACO1, GJA1, EHD1, STAMBP, VAMP3, PPIL1, PSMC2, SRGAP2, HNRNPH1, VPS25, RPL28, CLDND1, SLC16A1, PSMD1, ATP1A1, HNRNPU, IARS1, CLIC4, PSMD3, SLC12A2, GNAS, DNAJC7, ADGRL2, SLC3A2, CCT5, RPLP2, MAT2A, ALDOA, FSCN1, EEF1G, RPL34, STUB1, PSMB6, DNAJB6, G3BP2, DHX30, PDCD6, VPS37D, SLC44A1, RPL18A, SLC44A2, LRRC57, GRWD1, GAPDH, GRB2, EEF1D, RPL27, CHMP3, HNRNPM, PCDH7, RPS19, TARDBP, SUSD5, MAPRE2, ATP1B3, COPA, PTK7, RPL9, SLC38A1, RPS11, CKAP2, UBXN6, WDR6, WDR77, CHMP4A, TMEM9, ULK3, UCHL5, CD99, EIF3G, HSPA4, RPS3, HNRNPA2B1, ITM2B, YWHAZ, PSMB1, RAN, TLN1, SLC38A2, SLC19A1, ILK, HSPA5, CPNE2, CHMP5, DDX5, LDHA, CAD, CACNA2D2, NEK2, CC2D1A, ANXA6, HNRNPK, DHX9, CAPZA1, H4C1, PSMC5, PIP5K1A, SVIP, RACGAP1, CCAR2, EPB41L2, BCLAF1, MLF2, MTA2, ZDHHC5, DHFR, EPRS1, PRNP, RANBP1, GEMIN4, CHMP2A, SF3B3, NCR3LG1, RPL13, RPL11, NOP2, ATIC, YWHAQ, MLF1, YBX1, OCLN, CSNK1A1, GLIPR2, MITD1, CHMP1A, CYFIP1, LSR, PRDX2, PSMB2, ARCN1, CHMP2B, HMGCS1, CAPRIN1, ENO1, WBP2, ABCE1, DNAJA2, CYRIB, PPIA, IGF2R, UMPS, PSMA5, RTRAF, DPYSL2, FASN, CCT8, PEBP1, HDAC1, BUB3, NSFL1C, MARCHF7, GNB2, TXN, PRPF8, PSMD11, HSPB1, MCM2, TOM1L1, GYS1, TOLLIP, RAP1A, CTPS1, PCBP2, RAB1A, EIF3E, TOM1, CUEDC1, MAP4K4, MPZL1, SNRPD1, DHX15, EIF4E, TCP1, MARCKS, EIF4G2, KHDRBS1, RPSA, UBE3A, PPP1CA, RPS4X, RPS7, G3BP1, CD99L2, MVB12A, SLC6A15, PTGES3, ARF5, RPS2, PABPC4, JAM3, DYNC1H1, TSG101, NPM1, MYH10, SLC19A2, FYN, RBBP4, PSMA1, PSMD4, CDKN2A, CD276, RCC1, FERMT3, EIF3F, PKM, ADRM1, OXSR1, PGK1, VPS4B, DYNC1LI1, MCM5, TNPO1, APOC3, HGS, PTPRF, RPL7A, SUB1, ZRANB2, MARCKSL1, RPS24, CCDC8, MYO1D, NAPA, RPS16, SNRPF, STOM, MOV10, KIF23, YWHAH, RPS3A, ITGB1, RRM1, JUP, NME1, BPNT2, CDC42, DNM1L, MVB12B, STXBP3, PSMC6, PACSIN2, PTGFRN, TPI1, PRKDC, SEPTIN9, NRP2, SLC39A10, YWHAE, EIF3H, THRAP3, HYOU1, KPNB1, PDCD4, CDK1, EDIL3, PSMA4, ATXN2L, RAB7A, PSMA6, RPL27A, NEFM, STAM, RPS13, CAPN7, HNRNPA3, RAB35, CPNE8, SLC7A1, HERC4, SERINC5, DYNC1I2, PACSIN3, RP2, HLA-B, FARSA, DSG2, RPL12, EEF2, SRSF1, TRAFD1, MYBBP1A, SH3GL1, TUBA1B, SNRNP200, RAB14, RHEB, NDUFB10, PSMD8, RPS6, VPS35, HTATSF1, GCN1, FAF1, HNRNPUL1, CBS, RAP2C, STX4, LTBP1, NOTCH2, ALDH9A1, ITGA4, LYN, LARS1, PFKL, CNP, DNAJC5, CSDE1, ANXA11, SCARB1, RPL15, EIF3L, RAB8A, MDN1, MSN, STX7, STRAP, VARS1, DIS3, NRP1, EIF4H, YOD1, PPP1CB, VAT1, RPS17, SAMHD1, SLC7A2, PSMD14, COPB2, HNRNPDL, GDI2, VIM, SF3B1, SDCBP, RPL6, MATR3, ASNS, RAB34, RPS15A, CHMP1B, EHD4, RPL35A, GNG5, NTPCR, SRSF6, MYH14, PDCD6IP, VPS4A, DNAJA1, VPS37B, MCM4, TSPAN3, RACK1, PYGL, EIF4A3, TTLL12, SRSF5, TTYH3, SND1, F11R, PSMC1, STAM2, PSMD2, PARVB, FARSB, RRAS2, MCM7, SLC29A1, NSUN2, RANBP2, RPS25, RAP2B, TSPAN4, F13A1, CD151, PTP4A2, DDX17, RAB10, ELP1, RALB, CKB, CD46, MYH9, CACNA2D1, MCM3, RAP1B, CPNE3, PPIH, MAP7D3, SNAP23, TAGLN2, WDR1, PRMT1, ALPL, KIF21A, ACLY, RPL7, EFNB1, SMPDL3B, UEVLD, EEF1B2, KIF5B, GART, CD63, RPS20, GNAI3, TRIM28, PSMB5, PSMD12, KHNYN, EIF4B, HSPA8, SNX9, SLITRK5, FLNA, RPS14, SCAMP2, SLC1A5, RTCB, ATP2B1, NONO, YKT6, GALK1, SKIC8, GMPS, TRA2A, PSMD6, ASS1, TSPAN6, HNRNPA0, RPS8, SERINC1, RNF115, AHCY, PSMD7, SPAST, BSG, MCM6, NAP1L1, RAB5C, CCT6A, GLA, AIDA, NSF, CD81, PCBP1, CXADR, GNA13, EIF6, UBXN1, SRSF2, PHGDH
Column: LSA-2023-01972_TableS10.xlsx-Results_SET7-Gene_names

Genes (442): AARS1, NSFL1C, IGF2BP3, GNAQ, TSPAN14, CORO1A, PALS1, YES1, PARVB, PSMC2, UBXN6, TPP2, YWHAE, F11R, TSPAN3, HOOK1, YWHAB, PTP4A2, MKRN2, TTYH3, AMOTL2, SAR1A, CDK1, NCAM1, PDLIM7, PARVA, DYNC1H1, SLC16A1, TSG101, RAD23B, SRP14, ITM2C, SNAP23, PSMA7, CCT4, MAPRE2, CD9, AMOT, HSPB1, NOTCH2, BSG, AMER1, CLDND1, EFNB1, RAB8A, SKP1, ITGA6, ANXA11, UBE2N, GOLIM4, POLR2H, SUPT16H, SMC2, CHMP2B, ZNF598, PRNP, DHX9, GOLGA7, CXADR, RAD23A, PIP5K1A, SCARB1, SERINC1, HERC3, MVB12A, CHMP4A, PPIH, MCM6, SDCBP, ACTR1A, AIMP1, HLA-A, CD46, STX4, PEF1, IVNS1ABP, OBSL1, PPIL1, CHMP5, PSMC1, TSPAN9, STUB1, UCHL5, GDI2, ZC3HAV1, UPF1, TSPAN7, IGSF3, PSMB6, PSMD3, ACLY, CLIC4, PRPS2, BROX, PSMC6, PRPSAP1, CPNE2, CEP55, TLN2, CD63, GET4, GALK1, DDX1, PSMD13, CD82, RHOA, FERMT2, PSMD12, ZFAND1, IGF2R, MOV10, PRUNE1, APOB, CNP, CDC42, NONO, RBBP7, GNB2, VPS37D, ATP2B1, MAVS, PSMA5, PSMD6, RUVBL2, TENM3, IFNB1, MSN, TUBB, RAP2B, FNTA, CHMP1B, SRSF5, RAC1, CHMP4B, IGF2BP1, GSK3B, SYNCRIP, CSNK1A1, PSMD4, CSDE1, RAB5B, EIF4G3, ARF6, COPA, TCAF1, RPS14, PRPSAP2, PSMA6, AURKB, DNAJB6, ITGB1, SPAST, CAPRIN1, CD47, UBE2M, PTPRF, TXNL1, EEF2, AIDA, DNAJB2, PSMA1, PEBP1, HERC1, RAB11B, MCM7, UFD1, MLF2, PSMA2, YOD1, GLA, PSMD11, SLC19A2, HSPA1A, UBE2V2, PSMB2, SLITRK5, ST13, GOLM1, EIF4E, RUVBL1, RRAS2, HNRNPDL, TOM1, FNTB, RNF115, HNRNPU, PTK2, PSMC5, RAB10, ATXN2L, RAB7A, EDIL3, RTCB, RALA, SLC7A5, RAB13, USP25, MARCHF7, BAG5, CD81, RAP1A, DNAJA2, ARRDC1, IMPDH2, ADK, TRAFD1, CPNE3, PCDH7, UBC, CUEDC1, EIF4B, GET3, DSG2, ADRM1, RAN, TSC22D3, PSMD2, MVB12B, PSMC4, PAK2, MYH9, EZR, PDCD4, ULK3, SLC1A3, CDC6, ILK, HSP90AA1, CDKN2A, TSPAN6, VAMP3, WDR1, CD276, VIM, YKT6, FLNA, INA, CFAP410, AMOTL1, EIF4A1, CHMP3, SUSD5, PSMB1, EIF4E2, BAG6, GNA11, XRCC5, RPLP2, NRP2, CC2D1A, CKAP2, UBXN1, DDX20, YWHAZ, EIF4A2, VPS4A, PCBP1, IFIT1, GANAB, HSPA8, IGSF8, MITD1, NTSR1, LRRC57, NEFL, RPS3A, PAIP1, DNAJB4, ITGA2, RPL12, PYGL, TRAF2, UBQLN4, PABPC1, HLA-C, SRGAP2, CACNA2D1, AHCY, PSMB3, GAPDH, UEVLD, PSMD8, SLC1A5, SERINC3, PRPF19, PSMB4, RAB1A, SGTA, VPS4B, MCM3, CFL2, PGM1, MCM5, FERMT3, TTLL12, PABPC4, CUL1, PRKDC, FAF1, CCDC8, NF2, CHMP2A, ZCCHC3, RPS18, DDI2, TFRC, FARSA, CHMP1A, PTK7, SNX9, RAP1B, NPLOC4, FYN, JAM3, ANXA7, PLAA, GIT1, CD99, PCBP2, CCT2, SYNJ2BP, CAPN7, SH3GL1, DAG1, NEDD8, EPRS1, DNAJA1, TNPO1, DNAJC5, FUBP3, PSMD14, ACTL6A, ACSL4, HRAS, UBQLN1, RPL13, PRPS1, RPSA, DDX19A, RAB5C, TRIM27, MAGED1, ANXA6, RPS13, STIP1, MYH10, PDCD6IP, RPS16, IRS4, PSMC3, EIF4G2, PSMB5, VPS37B, PDCD6, SLC7A2, MPZL1, HNRNPM, UBL4A, PTGFRN, ASS1, EIF4G1, GNAS, NOC4L, IST1, SCAMP3, RAB35, DPYSL2, EIF4H, SVIP, CAD, RPS3, S100A8, STRAP, ATP1A1, VTA1, PLK1, PSMB7, NEFM, SNRNP70, HYOU1, CPNE8, UBAC1, TSC22D1, RPL11, NCSTN, PSMD1, ARHGEF7, NDRG1, SRSF6, RHOG, PPIA, RACK1, DNAJC7, HSP90AB1, CUL3, VPS28, PSMA3, MCAM, FBXW11, CD99L2, WDR6, MYL6, DNAJB1, STAM, VCL, YWHAQ, VCP, RTRAF, G3BP1, SEPTIN7, SLC6A15, ATP1B3, PKM, PSMD7, KHNYN, RPL18, CACYBP, EIF3I, MFGE8, SLC29A1, GEMIN4, VPS37C, MARCKS, NRP1, YBX1, TLN1, MOB1B, PSMA4, ARF3, SRSF1, NWD1, SLC3A2, RPL7, ARF4, S100A9, H2BC13, DDX3X, RAP2C, G3BP2, ARHGEF6, TRA2A, PXN
Column: LSA-2023-01972_TableS6.xlsx-Candidate_Interactors-Unnamed_2

Genes (83): MOXD1, PABPC1, HSPA8, IGSF8, DNAJC5, VPS28, PSMB1, NSFL1C, DNAJA1, BROX, RAC1, PSMB7, CD99, CHMP4B, GANAB, IST1, IGF2BP1, PPIL1, CNP, RNF126, ADGRL2, YWHAE, SRSF6, MLF1, PSMA3, CD63, HSP90AB1, SRSF1, PPIA, NOTCH2, WDR6, PCBP2, RAB35, SLC1A5, PDIA3, SSRP1, UBXN1, PSMB5, VCP, STIP1, SLC3A2, BAG5, RALA, DDX3X, SYNCRIP, RAD23B, PDCD6IP, SLC1A3, BSG, ANXA6, PTPRS, ST13, HSP90AA1, MFGE8, DNAJC7, MLF2, RHOA, ANXA11, PTGFRN, SLC7A5, HSPA1A, SLC19A2, YBX1, PSMA4, HYOU1, PSMA1, SERINC1, UBC, PSMB4, SRSF2, PSMB6, UBQLN2, ATP1A1, TSG101, UBQLN1, SDCBP, VIM, PSMA2, ATP1B3, CPNE3, ARF3, SUPT16H, KPNA2
Column: LSA-2023-01972_TableS6.xlsx-Sheet2-SPAST

Genes (17): PXN, MAVS, UBAC1, ZFAND1, PRUNE1, UBE2M, CSDE1, EIF4A1, NTSR1, PRPSAP1, TSC22D3, CACYBP, CFL2, PAIP1, UBXN6, CAPRIN1, FNTA
Column: LSA-2023-01972_TableS6.xlsx-Overlap-Overview_of_the_overlap_of_candidate_interactors_identified_with_Virotrap_reported_for_the_canonical_FL_protein_and_the_N-terminal_proteoform_PR

Genes (21): AIMP1, RARS1, UBE2M, EIF4A1, CFL2, CAPRIN1, CAST, TSC22D3, SPAST, CSDE1, FNTA, PRUNE1, MAVS, CACYBP, PAIP1, UCHL1, UBAC1, PRPSAP1, UBXN6, ZFAND1, PXN
Column: LSA-2023-01972.nxml--Gene; LSA-2023-01972_TableS3.xlsx-22_Selected_Genes-Unnamed_39; LSA-2023-01972_TableS3.xlsx-22_Selected_Genes-Unnamed_40
Caption: MAVS FL, whereas for MAVS PR, only the bait was found as being significant (**Tables 4**)  List of MAVS candidate interaction partners identified by AP-MSDDX58EIF2AK2HLA-CHMGCS1IFIT1IFIT2IFIT3ISG15KIF2CSLC39A7STAT1TPRKBTRIM25UBA52; RPS27A; UBB; UBC

Genes (13): KIF2C, IFIT1, TRIM25, EIF2AK2, HLA-C, SLC39A7, IFIT3, RIGI, STAT1, ISG15, TPRKB, HMGCS1, IFIT2
Column: LSA-2023-01972.nxml--Gene_name

Genes (1808): CLCC1, ATP2A2, PRDX5, UAP1, EIF3H, PPP3CA, COPG1, ZYX, TMOD3, EIF5, OSBP, LARP4, BCLAF1, TNPO3, FHL1, GSTO1, QKI, SMC1A, BTF3, DDX46, ARPIN, SPRYD4, LANCL2, EXOSC4, SLC1A5, TMEM43, SAE1, UGP2, PGRMC1, RPL8, BLVRA, ZC3H15, P3H1, MBD3, AAMDC, DNAJA2, SF3B3, DBN1, SBSN, TCERG1, YWHAG, CORO1C, HSPA4, SCAMP2, MTHFD1L, PSMA3, ATP6V1C1, RPL5, STAU2, NCKAP1, CARS1, TRIM25, PGM2, COTL1, SMC2, SRPRB, DPYSL2, DR1, TBCE, RBMX, APEX1, SARNP, UBR4, LRRFIP2, HM13, NELFB, ATXN10, RTCA, RPS23, DRAP1, PABPC4, AP1B1, RNASEH2A, SAAL1, SEC61A1, ITPA, LRRFIP1, SRSF5, ELAC2, GRHPR, MYO6, ALDH1L2, PLOD3, IPO8, ANP32E, USO1, DLST, GLS, GABARAPL2, NARS1, TMSB10, DCTPP1, HDGFL2, RPL6, CUTA, LIG1, TIGAR, RPL7A, EIF3G, PSMC4, PAFAH1B3, HNRNPU, CLPB, PABPN1, AMOT, ANP32A, ZRANB2, CTNND1, SRSF11, HACD3, AIFM1, GRPEL1, DARS1, YWHAQ, SRR, SNRPA1, PFKM, VPS4B, ACBD3, CCT5, SPC24, QDPR, PDCD5, AP2M1, PAPSS1, ATG3, CBFB, SUMF2, TIMM8A, POLDIP3, HYPK, ZCCHC3, RPL35, HNRNPAB, TRMT6, DDX21, TIMM8B, AHCY, MOV10, NDUFA9, NSUN2, AP2B1, SEC23B, CTH, ACLY, PSMB7, ARL3, PSME3IP1, GYS1, CNDP2, VBP1, ALDH18A1, RPL22, KIF2C, COPS6, DDI2, GRSF1, HMGB3, NIPSNAP2, ARL1, SRRT, PRRC2A, AASDHPPT, VAMP3, MRPL9, CNOT1, HEBP2, TMED10, NSF, API5, GLMN, XRN2, SNAP29, PUDP, PMPCB, RPL27A, NPM3, VAT1, MTPN, ATP5PF, EGLN1, OGDH, GLUL, ABCF2, TMX1, TCEA1, PSMC1, TRAF2, ABCE1, ALDH9A1, PSMD4, STOML2, SRP72, PFDN1, ARPC2, NAA10, FLAD1, SPART, KIF11, RPS8, PFDN5, RPL26, FIS1, PDS5A, EIF3K, TXNL1, STIP1, YWHAZ, SPTLC1, HTATSF1, CCDC25, BZW1, PYGL, PITPNB, KIAA0825, RPL24, ADISSP, EEF1D, SRSF1, ATP5PO, SYMPK, GNPDA1, PCNA, LSM12, FLII, SYNJ2BP, STXBP3, PACSIN2, CDV3, SKP1, DCP1A, SET, RPL30, EWSR1, RPLP2, NUP155, FUBP3, SF3A1, UQCR10, YBX3, RPS16, VCL, PAICS, MCFD2, NXN, DUT, PDXK, DNAJC9, NASP, HEBP1, PEA15, NAP1L4, EMC7, GNPNAT1, ARHGDIA, DTD1, CNN3, OTUB1, IDH3A, MARCKSL1, ZC3HAV1, TOM1, S100A11, RPL37A, CALU, LARP7, RPS18, PSMA1, ILF3, IFIT3, MOGS, ATP6V1B2, SRP68, KIF5B, FARSB, CISD2, SH3GLB1, MYBBP1A, PSMG3, AK1, PTK7, PBDC1, MAVS, MAP1B, ETFB, SCARB2, GTF3C4, SRRM1, WDR33, SHMT2, CBX3, FKBP5, PCBP2, RIGI, EPS15L1, DDX6, PRKRA, RPS13, DNAJC2, HSP90AA1, ATP5PD, USP15, HDDC2, FABP5, PSMA5, SRP14, ZPR1, PURA, ZW10, IPO4, HDHD5, PDCD6IP, IMMT, CRABP2, NENF, SLC25A11, CTNNA1, USP24, THRAP3, UFM1, MCM5, COPE, MRRF, DIAPH1, KDELR1, TKT, SBDS, MMUT, SF3B4, CCT6B, TYMS, PFAS, PPP1CB, BCS1L, GOT2, PRIM2, RBM26, EEF1G, SUCLG2, VPS35, PAIP1, TLN1, MAT2B, FARSA, MPDU1, G3BP1, SCRN1, CAPNS1, ACAD9, DCXR, GFUS, HNRNPA0, CPSF1, SFXN1, RPS24, RPL18, RPL21, RAD23A, EIF3M, CERS2, ATAD1, CSTB, TCP1, ADH5, ILF2, POLD1, TIMM9, CALR, SNCA, NAPA, ARL6IP5, EPHX1, GART, RHOA, KPNA1, CDK4, UBE2L3, VCP, MTCH2, TXNDC17, ACYP1, RPL23, PDIA6, NUP50, EIF5B, MAPRE2, PGAM1, DHX36, RAD23B, FANCD2, PDHB, OGFOD1, GCN1, LDHB, COPS5, PHF6, PPM1F, SDHB, EIF2S1, GSTM3, CASP14, CBS, TWF1, ELOC, MPI, LRPPRC, ATIC, AP1G1, SRM, LYPLAL1, RACK1, RPS3, HNRNPA3, PSMD1, RAB14, LDHA, EIF6, ESD, UBE2C, PPA1, RPS20, CUL4B, GPD1L, RTN3, TSNAX, TMEM109, RPAP3, EXOSC7, TOMM20, MT-CO3, ENO1, GEMIN4, PRDX2, MCM4, ANXA7, GCFC2, MCRIP1, RAB11B, PSMA6, ZFR, PRPS2, DAD1, PPM1G, MRPL53, CARM1, LSM6, DHRS7, CTSD, LARP1, STUB1, DNMT1, PPP4R2, DENR, PGAM5, UBXN1, BOLA2, RPS3A, PREP, MOCS2, VIM, ABHD14B, CCAR2, PRDX6, ATP6V1A, ATP5ME, UMPS, EMC2, PYCR2, MAPK3, APRT, RCN1, HMBS, WDFY1, SNX12, CRK, WDR18, LSM14A, LRRC47, PTGES2, MRTO4, NDUFB3, PMVK, NDUFC2, EIF2AK2, TUBB4B, SLC25A3, CYB5R3, PPME1, ZNF503, NUCKS1, STMN1, CPSF6, HSPA14, NUCB2, TECR, CMTR1, NDUFA6, HIBADH, HDGF, GAA, RABGGTB, WDR1, NUDT21, CCDC12, GSTM2, TFG, KPNA4, YTHDF2, HYOU1, MRPS23, AGFG1, PGLS, PUM1, CANX, SPCS2, ABCF1, ARHGAP17, TBL2, NPLOC4, DDX41, PDIA4, ACP1, ATP5F1C, SLC3A2, RCN2, TRAF3, TXLNA, PAFAH1B1, AK2, SERPINH1, NANS, COPS8, PDIA3, TP53, SPR, TRMT61A, RPL4, PRKAG1, TPI1, SCP2, AK4, DPM1, MRPL12, APEH, HK2, ENOPH1, SCAMP3, FDPS, MAPRE1, NHLRC2, HADH, RNPS1, HNRNPUL1, THOC2, PPP1R8, XPO5, CCT3, MAGOHB, PSMB1, HARS1, DPH5, RUVBL2, MPST, FGA, RRBP1, PDLIM5, COX7A2, EIF2B1, IPO7, ALDH1A2, MRPS9, MSI2, DIABLO, PSMC5, PYGB, CAMK2D, RTRAF, NUDT5, COX5A, ZC3HAV1L, SCLY, KIFBP, MCM2, MRPS2, DCD, NAMPT, SERPINA1, PSMD14, NDUFS2, DRG2, VDAC2, RPL28, GSTP1, SSB, PSPH, CTPS1, PSMD2, HSPA9, PSMB4, HSBP1, PPIH, SRPK1, LAMTOR3, PRPF8, COPA, EEF2, UBA3, EIF4A1, CCT2, IVD, CAB39, FLYWCH2, RIOX2, KPNA2, PDCD10, MTX2, RABEP1, POP1, PEX19, ELP1, PSMC3, DDB1, ARHGAP1, CLUH, EXOSC2, HEXB, UBE2V1, YWHAH, ACTR1B, PFKP, MRPL46, PEF1, RAB35, SEC24C, HNRNPH3, ME1, MRE11, ARIH2, APOO, STAT1, TMED9, EDF1, LSM8, TNPO1, PRPS1, NUDC, CSK, SART3, RTN4, SUMO1, DLAT, RPL3, RAB1A, ADI1, FIP1L1, YARS1, GLOD4, RNASEH2B, STX4, UBQLN1, NIBAN2, HNRNPD, YARS2, AHSA1, PMPCA, ECHS1, COPS7B, FXR2, RAP1GDS1, PSME2, SMARCC1, COLGALT1, HDAC1, RAB7A, SRSF7, SERBP1, USP14, DDX20, DHX30, SLC39A7, G6PD, DTYMK, DYNLT1, CALD1, NACA, SCRN3, TAB1, CKAP4, PHB1, MDH1, PLPBP, BLMH, PBK, HNRNPH1, ANXA5, PLS1, NDUFA10, RPL35A, ACOT13, GMPPB, GDI1, CCT8, FAF2, PPID, NUFIP2, FAM50A, H1-10, HADHB, ASCC3, POLA1, HNRNPR, PPP5C, COPB2, RAVER1, ACTR3, XRCC5, EIF4G3, FAM162A, ERP29, LAMTOR1, SF3B2, PCMT1, CNOT11, DIS3, LYPLA2, CLIC1, DHX38, TST, PEBP1, PUF60, DNAJA1, RPE, PPP1R14B, GPHN, RANBP1, TUBB, RBBP7, TKFC, HINT1, SUMO2, DCPH1, ETF1, TTLL12, HCFC1, TRIP13, PITRM1, HUWE1, TSLIG3B, ERO1A, RPL15, HMGB2, U2AF2, RPL17, MT-ND4, NT5DC1, LRRC40, PNN, KPNB1, RNPEP, SON, NRBP1, ATP5F1A, SUCLA2, MTA2, ACTN4, ENSA, TPR, THYN1, PTPN11, UPF1, PFDN6, USP5, TMSB4X, PDXP, HK1, MRPL4, PPP2R1A, TMEM97, IFIT1, EIF2A, MAP2K1, LASP1, FKBP3, ACAA2, PCYOX1, TARS2, BRIX1, PTPN1, PLOD2, PRMT1, AIP, NAP1L1, RECQL, LSM3, BANF1, PYCR1, CAST, DSG1, SNX2, HAX1, POLR2E, ADK, RNH1, SNRPD1, PIP, OGFR, RPS28, KHDRBS1, PPP2R2A, ERLIN2, UQCRB, NDUFA8, SEC23A, DHX15, ACTR1A, SRSF3, IGF2BP3, POLE3, RDH11, SLC7A5, NIPSNAP1, PPIL1, EIF2S2, SACM1L, DPY30, EIF3L, AKR1A1, DDX50, MYH10, HSD17B4, ATP5PB, ANP32B, CAPN2, ARPC4, COPS3, IQGAP1, CAPZB, ESYT1, CDK5, PPP2R5D, RBBP4, EIF2D, CARHSP1, TFAM, EIF3I, UFC1, GINS2, MAP2K2, CLTC, TRMT1, PPIA, TPP1, UFL1, TIMM13, VAPA, CMBL, NCAPG, LANCL1, TRA2B, RPL13, HSPA1L, LTA4H, GSTK1, TAGLN2, CTBP1, FBXO22, DDX1, EBP, GON7, RFC3, NUDT1, PREB, CDC73, ADSL, GNL3, RPS21, FMR1, GTF2F1, NDRG1, SNRNP200, FAU, ATXN2, SUGT1, CASC3, VPS4A, RBM3, MYL6, TRAPPC3, PSMB6, HNRNPA2B1, SUPT16H, ACSL3, METAP2, CPSF7, ARFGAP1, KPNA3, AP2A2, SMU1, UBAP2L, SUB1, THUMPD3, MATR3, CAP1, CNPY2, ACAT1, TALDO1, SRSF9, AARS1, ATP6V1H, BID, EIF2B3, ALDH2, DYNC1LI1, U2SURP, IFT27, ECPAS, ATP5MG, MSN, ALDOA, YKT6, USP39, LRRC59, DDX18, MRPS15, HSP90AB1, ATP5F1B, PUS7, CCDC43, PSMD7, PPIB, EIF3J, GAPVD1, RPS11, SF3A3, SSBP1, SMC3, PSME1, MLEC, VARS1, HSD17B12, ARL2, PSAT1, CHCHD3, PRKCSH, ARPC3, TACO1, TBC1D4, IDI1, LIN28B, DCPS, HCCS, NUCLEOLIN, RPN2, HDLBP, VPS25, DARS2, RPS6, RPL32, STT3A, OXCT1, NCAPD3, ENAH, CHID1, SNRPB2, RAB6A, GEMIN5, DCTN1, AGL, AKR1B1, TIAL1, ALDH5A1, SF3B5, NDUFAF2, PURB, CA2, DHRS7B, ATXN2L, TBCA, BROX, IPO9, CNOT9, ALDH1B1, SNRPF, SRPRA, TRIR, EMC1, APOL2, SRRM2, GLA, PAFAH1B2, TOP1, RPL27, FXR1, RCC1, TSLIG3A, SAMHD1, GTF2F2, NME1, MTREX, PRKDC, HSPBP1, ECI1, TARDBP, TOMM22, GGCT, CUL5, ORC3, EIF3F, HSPA4L, MRPS22, UBE2K, RANGAP1, COPB1, ZC3H4, SDCBP, SPAG9, RPS15, CSE1L, RPS12, FANCI, CS, RFK, FAM120A, PTRHD1, CDC5L, FKBP1A, GFM2, SORD, ADSS2, RPS25, PIR, PSMD9, UPF3B, CYP51A1, PABPC1, PNPO, RDX, TSFM, PIN1, OPA1, ISG15, OSTF1, HSD17B10, PRDX1, THTPA, AP3M1, SEC23IP, HBS1L, HSP90B1, MDH2, DPYSL5, AP3D1, CTPS2, CTTN, AARS2, NCDN, PSMC6, WDR44, DDX39B, FSCN1, UBAC1, CFL1, PRKAR1A, SEC62, ATP5F1D, MCM6, DHX9, FKBP8, CDC37, VDAC1, SPCS1, IGF2R, TMPO, SCAMP1, EIF3A, IPO11, PYM1, EIF3D, GNL1, PRRC2C, PTCD3, RBX1, NMT1, PSME3, DSTN, TIMM44, PLS3, YBX1, SEPHS1, ACAT2, TRMT10C, MCTS1, RFC4, LYZ, CIRBP, DHX29, SNX6, RPRD1B, SEC22B, MARCKS, PLCG1, CAND1, DNAJC7, PNO1, COPZ1, AFG3L2, PPM1A, RPL9, PSMD3, NPEPPS, NCAPG2, ABCD3, BDH2, TRMT1L, SEC31A, ANXA4, TXN, ECH1, C1QBP, PIGS, RPL19, ERP44, RTF2, MRPS27, CSDE1, FAF1, VAPB, OAT, PSMB5, DRG1, EIF4H, SSRP1, NSFL1C, KLC1, RAB10, CLIC4, CRKL, PDE12, EIF3E, MRPL49, PRMT5, DNM2, IQGAP2, ELOB, RAB3GAP2, ATR, PSMG1, WBP11, PSMA2, TMED5, CDK5RAP3, LUC7L3, HSDL2, RO60, NDUFS3, UBA1, DSP, RPS19, IGF2BP1, XPO1, PSMD11, GFPT1, NPM1, RPA1, RPS5, NTMT1, AFDN, MRPS25, WDR77, XPOT, COPG2, SDHA, DNM1L, CHMP4B, DKC1, NUP210, MEPCE, HNRNPDL, EXOSC3, CYC1, USP9X, VDAC3, IPO5, NUTF2, HPF1, VPS29, STRAP, SRI, CD47, TWF2, PDLIM1, NDUFA2, DPP3, ARF4, LYAR, NIT2, DFFA, CPNE1, PPIF, PICALM, CYRIB, RAB5A, SF1, PPIE, PGM1, JPT1, PDHA1, ANKRD17, SOD1, TUBB2A, CAPN1, SHMT1, CHD4, MCM3, SNRPA, CRYZ, PPP6C, MYG1, PM20D2, LMAN2, IGF2BP2, RFC2, TXNDC12, HNRNPF, NDUFA13, CYCS, PSMA4, RAB5C, MMAB, CHMP5, WDHD1, HMGB1, USP10, IFT25, CCDC6, SURF4, PRPF6, RBM39, MIA3, YY1, FEN1, KTN1, RRM1, IDH3B, SLC35A4, CNP, CCDC47, PKM, STX12, ATAD3B, MYCBP, SLC12A2, NCAPD2, POLR2H, BPNT1, PCK2, RPS9, PARK7, RPL11, ZNF207, PAXX, IDH2, DAP3, HSPA8, XPNPEP3, PHB2, AIMP2, GINS1, DNAJB11, IMPDH2, UBE2T, RBM12, LZTFL1, SNAPIN, VPS26A, PPP2R1B, NCBP1, PARP1, UCHL1, SH3GL1, RFC5, ZC3H11A, KDM3B, NDUFA5, OSGEP, DCTN2, PGK1, ACTN1, AGPS, P4HB, TTC1, MCMBP, CKB, LSM2, GPI, CACYBP, EDC4, ATP6V1E1, PDCD6, H4C1, ACTR2, CCT4, PSMD10, PFN2, CLINT1, PPA2, EEF1E1, BTF3L4, PSMD12, EMD, FERMT2, DHCR7, CCT7, HMGCS1, TARS1, ACIN1, NAE1, GOT1, ATP1A1, CIAPIN1, PRRC1, RPL34, TOMM34, CD99, RCC2, YWHAB, PRPF3, SYNCRIP, SNRPD2, SLC25A13, PPP1R7, PUS1, PLAA, NAXE, USP7, MAPK14, IRS4, PLIN3, SDF4, CFAP20, SUPT5H, PRPSAP2, TPD52, CORO7, TOMM40, UBE2I, VAC14, SNRNP70, PTMA, TBCB, CLNS1A, LONP1, MRPS30, PRDX3, MRPS35, UGDH, OGA, TFRC, CORO1B, GIGYF2, PTGES3, UBE2D3, NTPCR, PSMB2, RPS15A, GPS1, UBE2M, MANF, ASNS, FKBP2, ARF5, SEC61B, PSPC1, PDAP1, APPL1, EIF4E, NUDCD2, DDX17, RAB9A, KHSRP, HSPH1, RPS14, PSMD6, CCT6A, MRPS31, HSPB1, LUC7L, XRCC6, HSPE1, MAT2A, PKN2, EIF4G2, CTBP2, SSR1, ABHD10, RPS7, PPIL4, AGK, HNRNPM, NUDCD1, RAB21, GET3, ALYREF, CPOX, CAPZA2, MRI1, MAPK1, BAX, CYB5B, NDUFV2, CUL1, AP3B1, SEC13, IFNA2, MGME1, SUCLG1, OXSR1, MTDH, NDUFS1, UBA6, PPP4R3A, CAPZA1, PPP6R3, PSMA7, DCTN3, HAT1, PHGDH, ALDOC, NONO, PRPF4, RPL31, GEMIN6, RPL23A, NAA50, LSM7, TPM3, HDDC3, HADHA, SMC4, RPS27, DHPS, RPP30, UBLCP1, NUDT2, GLO1, PSMD13, LAP3, ALDH7A1, RPL29, MRPS18B, POR, HLA-C, TLE3, AIMP1, EZR, RPL14, CDK2, NDUFS8, RPRD1A, NHERF1, IFIT5, BZW2, HNRNPK, CLTB, FH, CFL2, IARS1, EDC3, LYPLA1, TIMM50, TPD52L2, ARPC1B, MT-CO2, CAD, ZMPSTE24, IFIT2, GSK3A, REEP5, PA2G4, EXOSC6, SLIRP, SPTAN1, TIPRL, FNTA, PNPT1, COASY, KARS1, TPT1, G3BP2, EIF4B, PWP1, DYNC1H1, RPL10, CCDC124, ATAD3A, GPD2, DNAJC19, BAG6, TIMCC, BLVRB, CSNK2A2, PDCD4, EHD4, EFHD2, ERH, P4HA1, DDAH1, COMT, AASS, LARS2, DNAJA3, FUS, SF3B6, GPKOW, CBR1, SKIC8, UBE2V2, RER1, HSPA5, TRIM28, SRSF6, LETM1, RBM8A, TPRKB, ARCN1, NCAPH, LUC7L2, DYNC1I2, TMA7, PTRH2, RPL12, SND1, RPS17, RRM2, TXNDC5, SLC25A24, RPL10A, GMPPA, GRWD1, COPS2, AKAP1, DBI, YWHAE, NUP93, NSDHL, CFDP1, STAU1, COX5B, PSMB3, TSR1, LMAN1, APOA1, UBE2O, AP1M1, EFTUD2, MTHFD2, CKAP5, WDR12, QTRT1, CAPRIN1, ARPC1A, SMS, GMPS, RGS10, FASN, PC, PCNP, EIF4A3, SLK, UQCRC2, UCHL3, XPNPEP1, PPAT, EEF1B2, RPA3, DHFR, ANXA11, IDE, GLTP, SEC63, OLA1, GTF2E2, DNAJC8, PGM3, PSMC2, LBR, WARS1, CDKN2A, STAG2, MESD, ABRACL, AKAP12, ACADM, UPF2, EML4, CWF19L1, PFKL, CLPP, NAA15, SNX5, RPL38, NOP2, PGRMC2, RSL1D1, EPRS1, CKMT1A, EPB41L2, EPB41, PFDN2, UBQLN4, RPS2, QTRT2, AP3S1, MSH2, RUVBL1, HMGN5, PIN4, CUL3, PHPT1, UQCRC1, HNRNPL, IST1, THUMPD1, SAR1A, IARS2, RBM25, MRPS7, SH3BGRL, PGD, NNT, GLRX3, CLTA, AIF1L, PPP1CA, COPS7A, PNP, PCBD1, LRBA, NEDD8, RANBP3, DDOST, PRPF19, LARS1, HMOX2, ACO2, SFPQ, DDX5, GSPT1, BCL2L13, GORASP2, SCD, CMPK1, DNPH1, VTA1, FLNB, MAP4, HPRT1, DNAJB1, TCOF1, ATP1B3, SLC16A1, QNG1, TOMM70, PCBP1, MRPS6, ECI2, OTUD6B, PTBP1, NDUFV1, NEK9, DEK, PPP1CC, FLNA, IDH1, LSM5, RPLP1, GFM1, MTHFD1, RSU1, UCK2, COX4I1, PAK2, HSPD1, NT5C, PRPF40A, SYAP1, PRPF31, CHORDC1, CCAR1, TMED2, FUBP1, ACO1, UNC45A, RPSA, PGP, TUBB6, HIBCH, EIF4A2, MCM7, GRB2, EXOSC5, DBNL, RAB5B, MCCC2, MTAP, TMEM263, GTPBP1, INTS3, MMS19, TUFM, PTPA, TSN, BUB3, BIN1, SF3B1, SSR4, ACOT7, RPL7, GANAB, DOCK7, SLC25A5, RPS6KA3, COXFA4, DDRGK1, SCFD1, ELP3, DNAAF5, HDAC2, RPL36, UGGT1, GPN1, RPUSD2, COPS4, MAD2L1, STAT3, UBQLN2, FTO, PRMT3, ACAA1, MRPL37, BCAP31, CDC42, RTCB, RAN, PFN1, LARP4B, RPN1, CDK1, LSM4, TPM4, HNRNPC, UROD, EXOC2, CEP170, EXOSC10, SLC25A6, HDAC6, MSI1, PRPSAP1, TRIP6, EEF1A2, CSRP2, SRP54, ELAVL1, FKBP10, UCHL5, HINT2, TOR1AIP1, MSH6, POLR3A, BSG, NAA25, KCTD12, MYH9, EIF4E2, ADRM1, ETFA, ISOC1, RARS1, GAPDH, RPL18A, HEATR3, DLD, ATP5IF1, EIF4G1, SGTA, NUBP2, PDK3, GALK1, RPA2, ILKAP, STXBP1, GDI2, MAGED2, BCCIP, CYB5A, KIF2A, RAB1B, TRAP1, PRKAR2A, UBA2, PFDN4, FKBP4, APMAP, PSMD8, EIF3B, GTF2I, EIF5A
Column: LSA-2023-01972_TableS9.xlsx-All_Identified_Proteins-Unnamed_40; LSA-2023-01972_TableS9.xlsx-Results_of_Pairwise_Tests-Unnamed_4

Paper: PMC10267514 (part 2 of 4)
